Gene lists read by software from the paper's tables and supplementary files (Rummagene). Names were converted to human gene symbols, whatever the organism studied; row order is not kept.

Genes (15): IDH1, IDH2, ASXL1, NRAS, TP53, NPM1, WT1, TET2, SRSF2, FLT3, RUNX1, PTPN11, SF3B1, DNMT3A, KRAS
Column: 41467_2023_Article_39400.pdf-4-DNMT3A

Genes (10): WT1, NPM1, PTPN11, RUNX1, NRAS, FLT3, KRAS, SRSF2, IDH2, DNMT3A
Column: 41467_2023_Article_39400.pdf-4-Unnamed_0

Genes (7): DNMT3A, FLT3, NPM1, TP53, RUNX1, IDH2, KRAS
Column: 41467_2023_39400_MOESM1_ESM.pdf-9-NRAS
Caption: procedure in Fig. 1 and more technical details can be found in Methods and **Supplementary Materials**  Supplementary Information

Genes (7): NPM1, FLT3, WT1, KRAS, NRAS, PTPN11, IDH2
Column: 41467_2023_39400_MOESM1_ESM.pdf-9-Unnamed_0
Caption: procedure in Fig. 1 and more technical details can be found in Methods and **Supplementary Materials**  Supplementary Information

Paper: PMC10284838
